Paper: PMC10015095
Gene lists read by software from the paper's tables and supplementary files (Rummagene). Names were converted to human gene symbols, whatever the organism studied; row order is not kept.

Column: 41467_2023_37142_MOESM4_ESM.xlsx-Fig5-Unnamed_1
Genes (10): ACTA2 COL1A1 COL3A1 GFAP MMP1 MMP2 MMP9 SERPINH1 TIMP1 VIM
